Paper: PMC10701768
Source: Rummagene, which extracts columns of genes from supplementary tables. Genes are given as human symbols even where the study used another organism, and not in the table's order.

Column: MOL2-17-2675-s004.xlsx-Inaflammatory_gene_sign-ABCA1
Caption: Table S4. Gene lists from the gene set enrichment analysis (GSEA)  Click here for additional data file
Genes (43): ABI1, ACVR1B, ACVR2A, ADGRE1, ADM, ADORA2B, ADRM1, AHR, APLNR, AQP9, ATP2A2, ATP2B1, ATP2C1, AXL, BDKRB1, BEST1, BST2, BTG2, C3AR1, C5AR1, CALCRL, CCL17, CCL22, CCL24, CCL5, CCL7, CCR7, CCRL2, CD14, CD40, CD48, CD82, CDKN1A, CMKLR1, CSF1, CSF3, CSF3R, CX3CL1, CXCL10, CXCL11, CXCL6, CXCL9, CYBB

Column: MOL2-17-2675-s004.xlsx-Peroxisome_gene_sign-ABCB1
Caption: Table S4. Gene lists from the gene set enrichment analysis (GSEA)  Click here for additional data file
Genes (35): ABCB4, ABCB9, ABCC5, ABCD1, ABCD3, ACAA1, ACOT8, ACOX1, ACSL1, ACSL4, ACSL5, ALDH9A1, ATXN1, BCL10, CADM1, CAT, CDK7, CLN6, CLN8, CNBP, CRABP1, CRABP2, CRAT, CTBP1, CTPS1, DHCR24, DHRS3, DLG4, ECH1, ECI2, EHHADH, ELOVL5, EPHX2, ERCC1, ERCC3

Column: MOL2-17-2675-s004.xlsx-Adipogenesis_gene_signa-ABCA1
Caption: Table S4. Gene lists from the gene set enrichment analysis (GSEA)  Click here for additional data file
Genes (63): ABCB8, ACAA2, ACADL, ACADM, ACADS, ACLY, ACO2, ACOX1, ADCY6, ADIG, ADIPOQ, ADIPOR2, AGPAT3, AIFM1, AK2, ALDH2, ALDOA, ANGPTL4, APLP2, APOE, ARAF, ARL4A, ATL2, ATP1B3, ATP5PO, BAZ2A, BCKDHA, BCL2L13, BCL6, C3, CAT, CCNG2, CD151, CD302, CDKN2C, CHCHD10, CHUK, CIDEA, CMBL, CMPK1, COL15A1, COL4A1, COQ3, COQ5, COQ9, COX6A1, COX7B, COX8A, CPT2, CRAT, CS, CYC1, CYP4B1, DBT, DDT, DGAT1, DHCR7, DHRS7, DHRS7B, DLAT, DLD, DNAJB9, DNAJC15

Column: MOL2-17-2675-s004.xlsx-Xenobiotic_metabolism_gene_sign-ABCC3
Caption: Table S4. Gene lists from the gene set enrichment analysis (GSEA)  Click here for additional data file
Genes (55): ABHD6, ACO2, ACOX1, ACOX2, ACOX3, ACP1, ACP2, ADH5, ADH7, AHCY, ALAS1, ALDH2, ALDH3A1, ALDH9A1, AOX1, AP4B1, APOE, AQP9, ARG1, ARG2, ARPP19, ASL, ATOH8, ATP2A2, BCAR1, BLVRB, BPHL, CA2, CASP6, CAT, CBR1, CCL25, CDA, CDO1, CES1, CFB, CNDP2, COMT, CROT, CSAD, CYB5A, CYFIP2, CYP1A1, CYP26A1, CYP27A1, CYP2C18, CYP2E1, CYP2S1, CYP4F2, DCXR, DDAH2, DDT, DHPS, DHRS1, DHRS7

Column: MOL2-17-2675-s004.xlsx-Oxidative_phosphorylation_gene-ABCB7
Caption: Table S4. Gene lists from the gene set enrichment analysis (GSEA)  Click here for additional data file
Genes (60): ACAA1, ACAA2, ACADM, ACADSB, ACADVL, ACAT1, ACO2, AFG3L2, AIFM1, ALAS1, ALDH6A1, ATP1B1, ATP5F1A, ATP5F1B, ATP5F1C, ATP5F1D, ATP5F1E, ATP5MC1, ATP5MC2, ATP5MC3, ATP5ME, ATP5MF, ATP5MG, ATP5PB, ATP5PD, ATP5PF, ATP5PO, ATP6AP1, ATP6V0B, ATP6V0E1, ATP6V1C1, ATP6V1D, ATP6V1E1, ATP6V1F, ATP6V1G1, ATP6V1H, BAX, BCKDHA, BDH2, CASP7, COX10, COX11, COX17, COX4I1, COX5A, COX5B, COX6A1, COX6B1, COX6C, COX7A2, COX7A2L, COX7B, COX7C, COX8A, CPT1A, CS, CYB5A, CYB5R3, CYC1, CYCS

Column: MOL2-17-2675-s004.xlsx-Fatty_acid_metabolism_gene_sig-ACAA1
Caption: Table S4. Gene lists from the gene set enrichment analysis (GSEA)  Click here for additional data file
Genes (34): ACAA2, ACADL, ACADM, ACADS, ACADVL, ACAT2, ACO2, ACOT2, ACOT8, ACOX1, ACSL1, ACSL4, ACSL5, ACSS1, ADH7, ADIPOR2, ADSL, ALAD, ALDH3A1, ALDH3A2, ALDH9A1, ALDOA, AOC3, APEX1, AUH, BCKDHB, BLVRA, BPHL, CA2, CA4, CBR1, CBR3, CD1D, MIX23

Column: MOL2-17-2675-s004.xlsx-Bile_acid_metabolism_gene_sig-ABCA1
Caption: Table S4. Gene lists from the gene set enrichment analysis (GSEA)  Click here for additional data file
Genes (16): ABCA2, ABCA3, ABCA4, ABCA5, ABCA8, ABCA9, ABCD1, ABCD3, ABCG4, ABCG8, ACSL1, ACSL5, ALDH9A1, AQP9, ATXN1, BCAR3

Column: MOL2-17-2675-s004.xlsx-Treg_gene_sign-Treg_gene_signature
Caption: Table S4. Gene lists from the gene set enrichment analysis (GSEA)  Click here for additional data file
Genes (5): BCL11B, FOXP3, IL2RA, MSLN, VTCN1

Column: MOL2-17-2675-s004.xlsx-CD8_cytotoxic_gene_sig-CD8_Cytotoxic_activity
Caption: Table S4. Gene lists from the gene set enrichment analysis (GSEA)  Click here for additional data file
Genes (37): ACP5, APOL3, ARL4C, CCL5, CCR2, CD7, CLEC2D, CTSE, CXCR3, EMB, ENTREP3, EVL, GBP2, GRAMD2B, GZMK, HOPX, IFI16, IFIT3, IFNAR2, IL7R, IRF7, IRGM, ISG15, ITGB7, KLF2, LEF1, MS4A6A, PDLIM1, PYHIN1, RTP4, S1PR1, SIDT1, SLFN12, TCF7, ZBP1, ZFP36L2, ZYX

Column: MOL2-17-2675-s004.xlsx-CD8_exhaustion_gene_sig-CD8_exhaustion_gene_signature
Caption: Table S4. Gene lists from the gene set enrichment analysis (GSEA)  Click here for additional data file
Genes (94): ACADL, ADAM8, ANXA2, ARSB, ATP5IF1, ATP5PF, BCL2A1, BHLHE40, C21orf91, CALM3, CALR, CASP3, CCL3, CCL4, CCRL2, CD74, CDK6, CDKN2A, CENPA, CISD1, CKS1B, COX17, COXFA4L3, CST7, CTLA4, CXCR6, CYCS, DBI, DUT, FABP5, GLDC, GLIPR1, GPD2, GPR65, HAVCR2, HILPDA, HMGB1, HMGN2, HNRNPA1, HSP90B1, ID2, IFNG, IL10RA, IL2RB, IRF8, ITGAV, KLRD1, LAG3, LAT2, LILRB4, LITAF, MMD, MT1A, NAP1L1, NDUFB8, NR4A2, NRGN, NRP1, PDCD1, PGAM1, PGK1, PGLYRP1, PLAC8, PLEK, PLP2, PRF1, RAN, RANBP1, RBPJ, RGS16, RGS2, RPS27L, S100A4, SAMSN1, SDF4, SEC11C, SERPINA3, SERPINB6, SERPINB9, SH2D2A, SIVA1, SLC16A11, SNRPD1, STAT3, STMN1, TIGIT, TNFRSF4, TNFRSF9, TOX, TPI1, TXN, UHRF2, VAMP8, VIM
